Gene lists read by software from the paper's tables and supplementary files (Rummagene). Names were converted to human gene symbols, whatever the organism studied; row order is not kept.

Genes (7): FOS, IL17A, IL17F, IL2, IL21, NOTCH1, SYK
Column: v1.xml-Table_1-Gene

Paper: PMC6314197
